Paper: PMC11035113
Source: Rummagene, which extracts columns of genes from supplementary tables. Genes are given as human symbols even where the study used another organism, and not in the table's order.

Column: main.nxml-Table_1-Genes
Genes (6): GAPDH, JUNB, MMP9, PTK2, RUNX2, SPP1
